Paper: PMC11337876
Source: Rummagene, which extracts columns of genes from supplementary tables. Genes are given as human symbols even where the study used another organism, and not in the table's order.

Column: 12889_2024_19713_MOESM1_ESM.docx-1-Search_Terms
Genes (13): RPS15 RPS20 RPS23 RPS5 RPS17 RPS24 RPS19 RPS21 RPS18 RPS25 RPS13 RPS16 PSMD1
